Paper: PMC10990263
Gene lists read by software from the paper's tables and supplementary files (Rummagene). Names were converted to human gene symbols, whatever the organism studied; row order is not kept.

Column: sciadv.adl3406_sm.pdf-1-Exosome_markers
Genes (6): TSG101, ITGB1, CD81, CD9, CD44, NT5E

Column: sciadv.adl3406_sm.pdf-1-Gene
Genes (9): ITGB1, SDCBP, NT5E, PDCD6IP, CD81, SDC4, CD44, CD9, TSG101
